Source: Rummagene, which extracts columns of genes from supplementary tables. Genes are given as human symbols even where the study used another organism, and not in the table's order.

Genes (525): NRSN1, ARF1, ZFP36L1, ARF3, NUDT16, TIA1, FAT3, MMAB, NSMF, TMEM106A, C2CD2L, CORO2B, VEGFA, SNCA, GPM6A, RTEL1, IFT57, ST3GAL4, CYP7B1, BSN, PDHB, PRPF3, EFNB2, PTPRK, HIP1, GNAQ, PDZRN3, TAGLN2, DISP2, SLC38A2, AZIN1, S100A13, EFNA5, EXD3, TBC1D5, AAK1, SGK3, ATN1, KMT2D, SMYD3, CAMK1D, NFASC, GAK, DNAJC6, SETBP1, NBEAL1, NFIB, PTGFRN, ABCA2, ULK3, CPNE4, CYP27A1, DPP10, CACNA1D, PTPRT, DNM2, SNPH, NCAM1, DPP6, AUTS2, DTX3, NDUFA2, CTNNA2, SPTBN2, SLC38A1, SCYL1, AKT3, DRC4, ADAMTS4, CORO7, LURAP1, EDIL3, KHK, PRCC, NEK7, EMB, PAFAH1B2, INA, NMT1, MAPRE2, SGK1, DST, TSPAN31, ANO4, LTBP3, TFE3, PRDX1, HPS5, FAM168A, HSD17B12, SRD5A3, ERLIN2, DLG2, CNTFR, TRIM38, DCLK1, SCAMP2, MAST2, PIK3R3, TMOD2, CTNNA3, PLCD4, ASTN2, DENND4B, ANAPC4, SHANK3, RABGAP1L, PRKD2, ADARB1, SPG7, GON4L, GATAD2A, ARRDC1, GALNT16, SFI1, COPG1, NLK, DBNDD1, CKB, RBMS3, BPTF, FILIP1, CADPS2, DOCK7, KCNK3, GGT7, CCDC47, CXXC5, TRIB2, STAT6, NBEAL2, PRDM8, SNAP91, DIRAS1, RBM6, TCF7L2, PCCB, SLC29A4, DIS3L, GNAO1, MAPK1, ARPP19, LAMA2, BTBD1, SERPING1, ANKS1B, CAMK2B, CDIPT, UROD, NAB2, NTRK1, LAMP5, IK, PCDH1, KRIT1, STRIP1, PARD3B, LTBP2, RELN, LCORL, CDH13, SNAPC5, KCNH7, ISCU, ANK3, STUB1, SLC25A13, RRP12, VBP1, NEGR1, ST6GALNAC3, MNMIP1, CFDP1, DNAJA3, CACNA2D2, UQCRH, FTO, DPF2, EMILIN1, SLC44A2, FYN, MLKL, PIEZO1, DCAF7, SRSF9, CRIM1, SCN11A, ARIH2, PLA2R1, DPF3, ZNF423, FDFT1, MAD1L1, SND1, MAN1A2, SPHKAP, OSBPL7, ERBB3, MSI2, JAKMIP3, TENM4, MACF1, SORCS1, RFTN2, PHF1, DENND6A, CHLSN, RBM5, BTN3A3, EMCN, TSPO, MVD, TMEM11, KCNN2, CDK2AP1, AK5, COQ4, CYP51A1, RBFOX1, SMPX, SLIT1, OPCML, SMARCA2, IP6K1, TUBA1B, GPD2, RELT, PCDH10, TSFM, PRSS12, CCDC61, SORT1, ARL14EP, PCDH9, KCNT1, PIK3C2A, ERG, SLIT2, IP6K2, FOXP1, S100A16, COL11A1, RABGAP1, SYNGAP1, ATP10B, HCN1, ERC2, SGCD, LINGO1, KCNIP2, LANCL1, MAGI2, AFF3, MACROD2, SEMA6D, LSM4, ARPC5L, DOK6, CAMK2G, ZFHX4, APOE, ENTPD2, OLFM1, TMX2, ACTN1, YPEL2, ANO3, STMN3, RGS7BP, LAMB2, PSMC5, PRKG1, MEGF9, PLEKHA5, TNRC18, ASXL1, AMIGO1, SPEG, CLSTN2, S100A1, DBI, SRCAP, CDH18, CACNA1C, PLCB2, IDUA, KHDRBS3, MCTP1, SEMA3F, ZNF503, USP4, MEA1, KLF7, NFIA, LSAMP, CEP170, NKAIN3, PCSK6, MAPK8IP1, SPATS2L, KIF5A, CDH7, ZNF568, NACC1, INPP5B, DAG1, UVSSA, RAB1B, PACSIN3, ABLIM1, MAP2K1, ENO2, TMEM132B, TMEM165, CCDC92, OS9, CAPZA2, PITPNM2, RPP25, SOX5, CPNE6, NEBL, DENND3, ZBTB20, FLNB, LMF1, ARID5B, PBX1, ANKS1A, SOCS4, SLC25A20, CTDP1, MAPK3, CTNND1, MMD, PRSS35, KAT8, TMEM132E, SPATA33, CHMP1A, LAMA3, CD14, MAP2, RPN2, BSCL2, WNT7B, USF2, PXK, MSRA, SLC35F6, RCN1, DPYSL5, KLC2, RERE, GNB2, TNKS, COL7A1, MAPRE3, ANKRD11, SAMD8, HYAL2, VPS9D1, CSDE1, SLC24A2, IRF2BP2, PPP3CA, CDH23, TOMM40L, B4GALNT4, CELF2, TOLLIP, DNM1, PWWP2A, EPB41L4A, STK38, RHOT2, ADD3, PPP2R2B, KLC1, ADD1, NPTN, MAST4, ZFP28, APBA1, TRIM33, NEK6, HMCES, GABBR1, MUSTN1, RPH3A, SLCO4A1, KCNAB1, TANC2, SUN1, SCARF2, IER2, USP5, TMEM151A, ANKRD29, GMPPA, TUSC2, SEMA7A, MANEAL, MLIP, LGALS3, TCTA, NUPR1, TTC1, P2RY12, TOMM40, HDGF, RNF112, TCERG1, PTH1R, NRXN1, XKR6, TMEM175, MAPK1IP1L, GRK4, PICALM, SGCB, HSPA5, ZGPAT, PHACTR1, PIK3IP1, CSPP1, COPS5, SLC35G2, UBAP2L, HABP4, ARHGEF25, GPR27, CTNNA1, LRP1B, ADAM22, PDPR, NDUFS2, NPC1, CPLX1, MGAT5, MLLT10, PCYOX1, B3GAT1, TP53INP2, LIMD2, MKLN1, ZNF385D, COPRS, GFRA1, NXPH1, CACNA1H, BAK1, AKR1A1, PDE4B, SLC4A10, NOVA2, CCSER2, DISC1, PRKAR2A, OPRD1, NCAN, PACSIN1, ZFHX3, NFIC, STX1B, ACSS2, ADAM15, CADM1, ONECUT2, PIAS2, UBA7, CFL1, PTPRN2, TCF4, FGFR1, MGST1, RBM3, SNX3, CMIP, FIBP, RAB3C, LSR, SHISA4, ZBTB46, MRC1, PPP2R5D, DYNC1I1, FBXL16, MTMR9, SLMAP, SLC1A4, KCNH5, PI4K2A, ZCCHC4, THRA, PISD, PACS1, CSMD1, PTGDS, HOXB3, SAMD5, UBE2Z, VSNL1, SLC23A2, HNRNPUL2, CAMTA1, LMNA, MAP3K9, DNAJB11, ANXA4, AVIL, STRBP, ZRANB2, RHOA, PTK7, RMDN3, CCPG1, SYNDIG1L, ADAP1, LIMK2, LXN, RASGRP2, SPECC1, CNTNAP2, KLHL32
Column: jci-135-197583-s034.xlsx-ST18-Unnamed_2; jci-135-197583-s035.xlsx-Figure6-Gene_symbol

Genes (26): PITPNM2, MAD1L1, SNF8, DCC, APOC1, CTBP2, PARP3, DAG1, DCAKD, LIME1, WDR90, NMT1, SLC2A4RG, SLC4A10, BAK1, BSN, RERE, FADS2, CACNA1C, ITPR3, KCNT1, ERBB3, CAMKV, SEMA3F, KPNA2, PXT1
Column: jci-135-197583-s034.xlsx-ST19-Unnamed_1

Paper: PMC12700546
